Gene lists read by software from the paper's tables and supplementary files (Rummagene). Names were converted to human gene symbols, whatever the organism studied; row order is not kept.

Genes (151): HRK NPPA TCEAL7 SLC6A4 TEDDM1 ITIH6 CLEC10A LAMC3 MMP20 FAM111B GLI1 MAPK4 LIPK DNASE1L3 NOX5 PCSK1 CCDC154 ASPDH H2BC5 CHST1 MAD2L1 KCNC2 ACOT7 OCM2 PSMD14 AMH ADAMTS15 HTN1 GIGYF1 CDH1 AQP10 PABPC1 GEM CEBPD RNF186 SERPINA1 NPBWR1 PLAC1 KIAA0319 LYL1 CALCA GSTA5 EFNA2 TRIM59 MAS1L AKR1E2 GMPS SAG GDF5 B3GALT1 PUS7 DCAF4L2 C17orf107 COXFA4L3 DCST2 H2BC9 ALX1 CHST13 MMP9 HP GNGT1 VWA5B2 FFAR1 CAPZA3 OR6B3 CRHR2 MSLN VPS35 MARCHF10 TMPRSS3 DMGDH PDSS1 RUMY4 FDCSP NLRP4 KCNK5 KLF15 TMPRSS11A ADAD2 BATF2 KRTAP17-1 RAD54B UGT2B15 GPR139 TRIM45 ACTG2 LDHC APLN LCE3A H4C2 ISLR2 CYP4F22 SPMIP8 COL6A5 PDK4 KRT27 FER1L5 IFITM10 VSIG10L MUC1 A1BG FRMD1 RBPMS PXT1 CYP2A7 SEC16B GPT2 SCN7A FOXRED2 KCNU1 UTP23 SYT13 MC3R GJB2 SOX8 PPEF1 AHSP RGS9BP GUCY2F AGT RDH16 MT1H CHL1 GJB4 PNMA2 NPR3 RFWD3 SLC4A8 ESX1 GPR152 GAN UGT2B4 ANTXRL SLCO5A1 TMEFF2 VGLL1 GYS2 GOLGA8B CCKAR DSG1 CTXN2 LY6K IAPP STEAP1B POMC CST5 IGLL1 UBD PRAM1 SLCO1C1 FAM170A
Column: pcbi.1011754.s002.xlsx-Table_S2-Gene

Paper: PMC10805322
